Paper: PMC5935046
Source: Rummagene, which extracts columns of genes from supplementary tables. Genes are given as human symbols even where the study used another organism, and not in the table's order.

Column: fpls-09-00527.nxml--Alleles
Caption: primers SRc-F/SRc-R, since these alleles showed similar fragment sizes in the first intron (Table **3**)  S-alleles identified or/and sequenced in Prunus armeniacaScS1S2S3S4S5S6/S52S7S8S9S10S11S12S13S14S15S16S17S18S19S20S22S23S24S25S26S27S28S29S30
Genes (17): RPS25 RPS16 RPS5 RPS18 RPS17 RPS13 PSMD1 RPS26 FAU RPS23 RPS19 RPS24 RPS20 RPS29 RPS27 RPS28 RPS15
